Paper: PMC12111699
Source: Rummagene, which extracts columns of genes from supplementary tables. Genes are given as human symbols even where the study used another organism, and not in the table's order.

Column: ijms-26-04633.nxml-Table_4-Gene
Genes (15): SMARCA2, NRP2, RGS10, ATP6V0E2, XKR5, BCL2A1, COL1A2, ODAD3, B9D1, PLOD1, FAH, U2AF1, UQCRFS1, NEK2, CIAPIN1
